Paper: PMC10807170 (part 9 of 11)
Gene lists read by software from the paper's tables and supplementary files (Rummagene). Names were converted to human gene symbols, whatever the organism studied; row order is not kept.

Column: 12864_2024_10013_MOESM4_ESM.xlsx-EC_DEGs-Unnamed_8
Genes (1546): GHITM, ATP1B2, IGF1R, RBPJ, IGF2R, CARD10, VOPP1, FAM120A, TAFA5, CTBP2, PRKCD, OS9, ARPC2, TBL1X, STK24, CNIH1, FMN2, JARID2, PIP4P1, SSRP1, AZIN1, ABCA5, ZNF532, PABPN1, CADPS, TIMP1, ASXL2, ARHGAP32, SCARB2, AP2B1, RNF11, XRCC5, EPAS1, CCT7, SLC27A3, TSPAN13, SESN1, FOXN3, ABCC6, HACD3, MATR3, MRFAP1, NUCB1, DYNLRB1, KIF5C, SLITRK1, ARPC4, SREBF1, TMED2, NONO, AKT3, KLHL42, KDM2A, ADD1, PPP2CA, GALNT1, TFG, MEN1, KLHDC7A, RHOT1, NME2, CMIP, SDF4, EIF3B, ATP6V1B2, ST6GAL1, CERS6, TTC28, RHEB, UBE2N, FAM169A, NBEA, CREB1, TLCD3A, PGRMC1, ARID3A, ATG9A, POGLUT1, PLPP1, HID1, ZBED3, KPNB1, BZW1, MAL2, TCF7L2, MAP1LC3B, ARL8A, PREPL, RBFOX2, ITGB1, SYNJ2, NSFL1C, CTNNBIP1, SELENOP, AP1M1, TXNDC5, SLC8A2, CSRNP3, FGFR1, RAC1, SND1, GSK3A, AMPD2, API5, ZBTB4, ADSL, ARF3, TNPO2, PCGF3, SUPT4H1, LRP11, MARCHF6, SLC35E2B, PDHB, SEZ6L, BLTP2, FAR1, ERGIC1, PCNX1, MANEAL, TMBIM6, ACLY, NNT, HNRNPDL, FLOT1, PPP2R5E, SSR1, ARFGEF3, FAM117B, POLR2G, SPPL3, PTPRN2, DENND10, FAM174A, PAK2, CSTB, TPT1, PHF2, SLC38A11, DLK1, SUPT16H, MAST4, ELF2, NPM1, SEPTIN2, RUNX1T1, RBM3, MACO1, COL4A6, SCGN, MTMR1, BTBD3, PEG10, PCGF2, SLC25A28, PGD, GSR, ITPK1, RNF24, NDST1, PTP4A2, MAGED1, STAG2, TENT2, WLS, UCHL1, PURA, SLC35D3, GANAB, EPB41L4B, RAD23B, ATP13A3, DIP2B, EFNA5, TSC22D1, INPP5F, RPRD2, ELP1, SGCD, PXN, WASHC5, OCIAD1, UBTD2, LASP1, SUN2, ARL6IP5, NIPSNAP3A, PLS3, NCALD, BNIP3L, MARK2, SIRT1, GSE1, BKGD, KIFC3, PSD3, FOXP4, PLSCR3, QNG1, ARF5, LRBA, GOT2, TAOK1, ARHGEF2, CALM2, CHD1L, LGMN, PSMD1, MAP6, CXXC4, PLPPR2, TMCC1, ABL1, GABBR1, RING1, INSM1, RAB25, CDH8, PRSS22, TSPYL4, ESYT2, FDFT1, GNAI3, GCH1, GRIN2A, STAT1, CHDH, CLK2, ILK, SRP72, EEF1A2, STIM1, WDR83OS, CACFD1, BABAM1, MORF4L1, SLC30A7, ANAPC5, SGCE, MIEF1, FOXA2, LLGL1, RNASEK, TASOR, ACTR10, PPP1CB, RRM2B, H2AC6, IRF2BP2, RNF167, GNA12, EFNA3, ACTR1B, LRRN3, RAB11FIP3, SOX13, PPIAL4E, ZNF451, SMPD3, AHCYL1, SCAF4, YIPF6, OAT, ACO2, ILF2, SHANK3, PDPR, NBPF1, IGFBP3, SLC25A39, FOXK2, NKAPD1, SEC24C, SMARCC2, PANK3, ONECUT2, SLC18A1, OTUB1, YWHAB, MFAP2, ORMDL3, TP53I11, FURIN, SLC7A14, MGAT4B, CCT3, APLP2, SRP14, RC3H2, SCHIP1, ACTR1A, VPS35, HM13, NPIPB2, EFHC1, VDAC1, MEAF6, TBCB, VAMP2, EAPP, TPD52, PHF8, TAF15, PLEKHB1, MYADM, DIP2C, TUBA1B, EPHX1, CBX5, PPT2, EIF2AK1, RAB2B, OGDH, WDR26, MATCAP2, RETREG3, ADGRA1, LRCH3, RAB11A, CDC50B, TCP1, USP32, KIF1A, RAB2A, CCT4, CDK5R2, ACAD8, UBR4, NSD2, CLSTN1, PRAG1, ATMIN, YPEL2, SIX2, LAPTM4B, PJA2, COL6A1, UBE2H, PPME1, TMEM59, GNS, ENOPH1, ST13, XKR7, CELF4, CD164, SYNCRIP, ESD, CPD, STXBP1, PLXNC1, ENAH, SLC25A33, PTP4A1, WDR45B, ST8SIA3, SCP2, INAFM2, TERF2, WSB1, VGF, CFAP107, CFAP20, MED13, PSD, TRPC4AP, CSTF1, AMZ2, PIANP, PGAP6, SUMO3, SDR39U1, TMEM127, IST1, STARD4, SLIT1, SCUBE3, DPP6, NPTN, MIA2, CAPN15, SC5D, TSG101, SLC25A5, DCAF7, EPHA10, FOXA1, ADAMTS5, DPP10, CEP126, MBD6, NOL11, CTDSPL, PAFAH1B2, SESTD1, MARCHF7, OSBPL10, ZNF585A, FBXL17, VPS39, SNAP25, EPM2AIP1, TMEM176A, WIPF2, DDR1, UBE2V1, KIAA1191, KIF21A, CDK19, SDHAF2, RND2, RNF115, FBXO9, VPS72, DCBLD2, SARAF, MACROH2A2, PLSCR4, PPP2R1A, LHFPL4, TMEM245, DDX39B, ACADM, TRAM1, GSTO2, ACVR1B, ZC3H14, PIPOX, SNX7, ATF6, MSMO1, TM9SF2, KIDINS220, SCN3B, HSPA1B, MSI1, CEACAM1, CYB5R3, MACROH2A1, VAPA, TCEA1, GPR27, GAREM1, VPS52, CSDE1, TCEAL7, SYT17, CAMK2G, ZMAT3, ZMYND11, WDFY1, FZD1, FBXO21, JUP, SCAMP5, PYCR2, ATP5F1B, JAM3, EIF4B, RAB14, ATP2B1, USP11, TNS3, RCOR1, RAB8B, PAK4, CUL4B, NDN, SLC9A6, ABRAXAS2, LZTR1, HNRNPH2, DAAM1, TLE1, AP1B1, BPNT2, PTPN23, DMAC2L, SCOC, FGF14, PAPSS1, PMF1, DCTD, NEO1, IGFBP5, TLE2, IARS1, MBTPS1, WDR59, LEMD2, SPOP, CLINT1, XRCC6, ZFHX3, USP27X, ARF1, ARHGAP17, EIF4G2, CZIB, ZBTB20, PLAGL2, PRKACB, ADORA2A, PTDSS1, VIL1, BMERB1, RAB3GAP2, IDH1, DICER1, N4BP1, PNMA1, PUM1, SLC39A1, ATP6V1E1, NAP1L3, ARCN1, EPHX3, CDIPT, NYNRIN, MAX, SELENOI, REEP1, POU5F2, RADX, FADS2, PTPRF, CBX4, ZZZ3, NRAS, SNX19, USB1, DYNLL2, KDELR1, SLC8A1, ATXN7L3, AMACR, RTL8C, RIPOR1, ADGRL1, U2AF2, TRIM41, SGPL1, ZMYM3, HPN, SMARCE1, NT5C2, CAMK2N2, MIMS2, IP6K2, SLC6A4, FBH1, CRMP1, HUWE1, ELMO2, LTAP1, B4GALT5, DCTN1, MED27, FZD3, NCOA1, RDH10, FKBP1A, C2CD5, MMS19, ATP5MC2, USP22, SPINDOC, PLD5, ENPP2, SNU13, CRYZ, VTN, SETBP1, SERTAD2, RDH12, DPYSL2, ALDH9A1, MDH1, TMED7, RTCB, MANEA, PDE4DIP, NFKB1, MAGED2, CDK2AP1, COPB1, STAG3, TMEM14A, RPS29, ETS2, ALKBH5, KIAA2013, ERBIN, SSBP2, PIM2, SKIL, POTEE, FOCAD, SDC4, TMEM69, MAPRE1, RAB4B, WASF2, MAPK8IP1, ZNF281, GSK3B, EIF4A2, FAAH2, LAMC1, NUDT3, CIZ1, DDB1, WASF1, C18orf32, FAM199X, XPO1, STARD13, COL4A5, ELAVL1, EIPR1, ZDHHC17, CRIP2, TMEM121B, ABI2, STMN2, NIPSNAP2, TOX, TNRC6A, VEGFA, CADM1, EI24, DNAAF5, GLUL, PPP3CB, SIK2, HNRNPK, A1CF, BRPF3, IGF2, SPATA20, NXF1, PDCD4, CDC42SE2, EP300, REC8, RRAGA, RBM4B, XPR1, SUMO4, NUMA1, RAB5B, SEC24D, PKM, NDUFAF3, CACNA2D1, SQSTM1, ANKRD28, PLPP3, SVIL, SLC39A14, IFT52, PPP2R2A, TUSC1, NOL4L, KHDRBS1, RERE, RTL8B, MMUT, CFAP298, KDM5C, FLVCR1, NDFIP2, SIDT2, SPINT1, CENPB, TSTD2, GPRASP2, FAF2, RGS17, CHN2, TOP2B, PRKACA, EPOR, ATP6AP1, ABCC8, SLC4A8, ATP6V0A1, HDLBP, COMT, BASP1, LYPLA2, PTPRD, STT3B, ANKH, AKAP1, SPIN1, EIF4EBP2, KMT5B, SLC25A36, PLD3, ARHGAP35, SPTSSA, CDS1, TUBB, LLGL2, RAB1B, TOMM70, IDH3A, ID1, XPO6, C5orf15, FBLL1, RPL15, SF1, PIP4P2, POR, PSKH1, SNRPN, STRAP, DACH1, ELAVL4, CAPZA1, HIPK2, ITM2B, SSBP3, ULK1, ZBTB44, ERH, CRTC3, UNC119B, MAPT, PEF1, CAPZB, ZFYVE27, PROX1, SRPRA, TMEM185A, SMAD5, AMPH, YBX1, HOMER1, YKT6, ACTN4, CDC42, METTL17, PLXNA3, MRPS24, CTNNB1, H1-10, ANKRD36C, BMI1, TTC5, FAM171A1, BMF, CD59, HMCES, MYH9, RAB10, BNIP3, BUB3, RALGAPA2, CNOT7, KCMF1, PLPPR5, TRIOBP, ASNS, DBNDD2, ANKHD1, PON1, ARL6IP1, HNRNPR, SVBP, SEC23B, SYBU, MSI2, NCAM1, FNDC3A, FAM222B, MTCH1, KPNA6, HIP1R, CACNA1C, CERS2, PNRC1, USP13, PTEN, ELAPOR1, CCNY, HNRNPD, KHSRP, GPSM1, NECAP1, HNRNPL, UBE2QL1, IDS, ABAT, MPZL1, SERINC1, WASF3, PRKAR1B, WAC, HNRNPF, ANG, FXYD6, KCNH5, CLU, NKX6-1, SMARCD1, NKX2-2, SENP3, ARFGEF2, CAP1, TNPO1, POLR2B, MTHFS, TRIM2, TMEM250, CDH1, TGOLN2, SLC35B1, NELFCD, SDCBP, MED1, FKBP4, HNRNPC, SSTR1, C2orf69, SLC29A1, CCT2, CPE, VCL, KLF7, GABRB3, OCRL, MAN2A1, ACTR3, UBALD2, SRSF2, EVA1B, COP1, RHOA, LINS1, SPRYD4, RAB21, HYOU1, MYD88, RASAL2, STX1A, SF3A1, OGA, SLC44A1, CSNK1E, DDX5, COL4A2, BACC1, PFN2, SPG21, ANKRD46, SEMA4B, JADE2, CNOT9, LRATD2, SET, RGS2, CXXC5, CLTC, FOXP1, EMC7, MXRA7, PWWP2A, TERF2IP, EEF1A1, DOP1A, P4HTM, ELOVL5, TRIM33, SPINT2, BACE1, CD200, RICTOR, MNX1, AFTPH, USP9X, ZMYM2, SPTAN1, UBE2R2, ATP9A, WWC3, PRELID3B, PFKM, SLC25A22, TSC22D2, PPIA, APOOL, BCL2L1, PCMT1, ARNT2, LYSMD2, CBFB, PAIP1, ARG2, MARK1, C11orf68, SCAMP3, VDAC3, CD81, CCDC8, WDR48, RDX, ZNF76, PRTFDC1, PBX3, SELENOT, PIAS1, AGPAT5, YWHAQ, LYPLA1, SYNRG, ZNF395, RIMBP2, CAPNS1, AP3D1, SUCO, EIF4A3, FYN, PPP3CC, CAMK2N1, CPSF7, UBE2B, PAK3, SP1, TTC4, NSF, SURF4, ARID1A, SEPTIN9, RCAN2, CAPZA2, MAPK9, CMTM6, GLCCI1, CLCN4, PIP4K2B, SLC39A9, HDGF, RAB3B, LRRC20, AK3, CFDP1, RTL5, CPEB3, POLR2J3, TMEM184B, CACNB3, RETREG1, IQGAP1, CYFIP2, NEXMIF, ATP5F1A, DSG2, APMAP, BAMBI, USP18, PRPS1, PXDN, FEV, ATG13, ADCY2, SETD5, EIF4E, LMBRD1, MAN1A1, HDAC1, C21orf91, FBXL16, TM9SF3, NDRG4, CHGA, DAPK1, SDK2, DCAF1, ACVR1C, GSTA4, SAR1B, EDC4, INSR, DHX15, AKT1, HERC2, HNRNPUL1, C12orf75, SREBF2, SORT1, MAT2A, ATP6AP2, RAB12, ARPP19, BAIAP2, UGDH, RUSC1, TIAL1, NCOA4, CBL, EFR3A, KMT2A, MTSS2, SLC12A7, APP, FKBP9, PBLD, CIAO2A, SETD6, STXBP5, LARP1, DCUN1D3, BCAT2, GRINA, SUZ12, NAXD, MLLT11, CTNNA1, PIP4K2C, SPAST, GRSF1, CGGBP1, RPP21, GTF2I, PATL1, ACTG1, FNBP1, KLHL2, CSNK1D, EPB41L3, SLC9D1, VEZF1, TMEM178A, FOXO1, INA, INPPL1, SEC13, ANKRD40, SENP2, VPS26C, CUX1, TRA2B, PKD2, POU2F1, FBXL5, ENC1, CFAP97, CANX, TRIM44, AK4, COX16, KCTD3, NIPSNAP1, UBA1, BABAM2, FAM219A, ZDHHC9, MAPRE2, NCKAP1, GLG1, AUTS2, TOM1L2, CACNA2D2, MAIP1, APBB3, BRD10, GNG2, S100PBP, WBP1, PIAS3, MOSPD2, ZNF827, RAB11B, ATXN7L1, ANP32A, NSMCE3, SIN3B, GRK2, PLA2G12A, FAM131C, ATP8A1, ABTB2, HSPA1A, CXADR, RTL8A, TMTC4, CMTM3, EFNB3, NHSL3, ANXA6, DTX3, BSCL2, RNF5, RABGAP1, S100A10, SBDS, MAML1, NLRP1, ARL5A, CCDC32, HIRA, NR3C1, GRAMD1A, CBX6, SNX4, CDS2, CTDNEP1, BTBD10, PTPA, DIPK2A, GDI1, DARS1, CALY, ZNF428, MAP4K4, RPA1, MICU2, PLXNB2, TBC1D9, NDFIP1, TLCD4, YARS1, BBS5, ARL5B, PSMB1, RAB15, FGF12, PDX1, RTN4, CAPRIN1, PABPC4, HCFC1, NCSTN, GRAMD4, BLMH, PKDCC, TUBB2B, TXLNA, CELF1, RYBP, ABHD12, LRRC61, ADD3, DNAJC9, PRKAR2A, CHD3, RARS1, WRNIP1, IPO7, ALDOA, CUEDC1, TAB2, MAFB, MAPK3, MEX3D, PDLIM5, SPTBN1, CKAP4, MAP3K3, KIF5B, STARD7, RAB1A, UBB, TMEM9B, PARVB, SPRED3, SLC35B2, MINDY3, BRD3, LCOR, ADAM9, RAI1, PBX1, PRKAR1A, TRANK1, FBXO7, PRPF8, GNA13, RUFY3, ZC3H7B, CDC37, AGO2, YWHAE, SFPQ, IFNGR1, MOSMO, EIF5A, AMIGO2, GNAI2, UBE2D2, RALGPS1, NOVA2, MIDN, STARD3NL, ZNF853, ZYG11B, GTF2A1, OLA1, KIFBP, APPL2, FKBP3, METTL9, ABCA1, ATXN2L, AVL9, LDOC1, STRN4, FAM222A, ATP2C1, PYGB, MGST3, DAG1, DHRS2, SLC49A4, GOLM2, PHB2, IKZF4, THAP11, SEMA3A, CAMK1D, DSP, UCP2, SGIP1, CMAS, CLDND1, SOX11, FYCO1, TSLIG3B, ARIH2, RPRD1A, CNPPD1, RHBDD2, THAP12, KAT6A, KIFAP3, SYNGR2, MAPKAPK2, ARF4, GNB1, MOB4, TXNDC12, DDC, RHOU, LMAN2L, SLC35A5, ATXN7L3B, HDHD2, GNAQ, COPA, DDX42, LRRN2, ZCCHC3, ZC3HAV1, MAPK1IP1L, CHMP4B, CLCN3, PGAP4, HACD2, COL1A2, CNNM2, FNBP4, TRIP12, UBE2L3, EEF1G, SLC22A17, XPO7, STMN3, IFT122, PPP4R3A, ENO2, PAPOLA, BTF3L4, HSD17B4, KHDC4, PLXNB1, GOLGA7, PCBP1, SLC30A9, ZNF618, PABPC3, RPL7, MINPP1, MARCKS, RBM15B, PCSK2, CDH2, ATXN10, SLC12A6, PAFAH1B1, MTMR9, PRORP, IRF2BPL, VIRMA, GRAMD2B, HELZ, CNOT1, FABP7, CTSF, USH1C, COX8A, LRP5, HNRNPA3, ID4, NREP, LPCAT4, KLC1, GDI2, CTBP1, ZBED1, RNF128, TSFM, SOX1, EIF4H, PRUNE2, ZFP91, GCN1, PAM, PSME3, FAXDC2, LAMP1, PGAM1, ALDH1A1, ACVR1, FARP1, ATP6V1A, UTP4, NEUROD1, KIF13A, UBE2Q1, SEZ6L2, APLP1, SMIM10L2B, TMEM9, CAPN1, DDT, SHISA5, KIF5A, NCOA5, PRPSAP2, P4HA1, RNF41, SLC66A2, NHERF1, INTS6, ARHGEF11, TIPRL, CHMP3, SPOCK1, RPL17, DENND11, RBM4, WNK1, HMGCR, ARHGAP1, PPP1R11, DNAJC11, TINF2, RO60, GNG10, VPS45, GABARAPL1, PTTG1IP, UBL3, C1QL1, RGMA, CPNE1, COPS3, TSHZ1, TUG1, MPP1, COL5A2, ASXL3, NCOR2, CDC42SE1, CAND1, GALNT16, RNF185, CCDC92, DYNLL1, DDX17, UBE2G1, SNX12, POGZ, LSM14A, CLOCK, SP4, ZNF503, C6orf136, SCRN1, YIPF3, CKAP5, RAB3GAP1, CNIH2, UNC79, SETD1B, STIP1, TMEM248, POLR2A, SLC37A1, HNRNPA0, SEC14L1, GNA11, GOLM1, QDPR, GAD2, VPS35L, PFKP, OCLN, USP5, UBE2L5, PIK3R2, UPF1, UNC80, APBB1, DCX, SUMO2, LGALS3BP, DUSP8, IREB2, ACTN1, SCCPDH, NECTIN3, GATA4, ERGIC3, ITPRID2, IRX2, BCL2L13, TENT5B, PPP2CB, SPCS2, RPL7A, BCL2L2, TUSC3, PTPRN, SV2A, LIX1L, ADIPOR1, PHIP, BTBD2, RND3, BTBD6, SMARCA2, G6PC3, EIF1AX, EIF4G1, SLC3A2, TMEM205, MTREX, ASCL2, MARCKSL1, ECPAS, HES1, H3-3A, CNDP2, RAB7A, TRO, MARVELD2, UBFD1, ZNF148, ZMPSTE24, ALDH2, TENT4B, RPS17, RAP1GAP2, TAGLN3, HMGB1, PEX11B, SH3GLB2, KCTD5, HMBOX1, ATP2A2, CIRBP, LPCAT3, DNAJC12, ERAP1, USP7, ATXN7, GALNT2, CS, NIBAN2, ARMC8, KDM4A, CTNND1, TMEM87A, PLOD1, CD68, RPS6KA2, FOXO3, RTN1, TLE5, MSL1, CD99, SEPTIN5, ARID1B, TOMM34, HLA-A, TSPAN3, MYO1D, FASN, DPP8, PHC2, MBTPS2, ZFAND3, MFAP4, CAMK2B, COG1, SEPTIN6, CDKN1C, UBQLN1, SORBS2, DPYSL5, EIF4A1, DNAJB14, FBRSL1, SEPTIN8, STAU1, PDCD6, PAX6, APIP, FIG4, GABPB1, CREBRF, STBD1, FNIP2, PHC1, TMX4, ZNF652, TMEM164, HSPA5, SRSF6, PLPPR1, SDC2, LTA4H, KBTBD7, QKI, USP10, NAV1, PBX2, STMN1, LONRF1, GRN, PON2, CLIP3

Column: 12864_2024_10013_MOESM4_ESM.xlsx-EC_DEGs-Unnamed_15
Genes (1433): ZNF714, MESD, CNPY2, RBM28, GPAT4, SYF2, LTV1, HSPH1, COPS6, FGFR1OP2, PHIP, GCNT2, MRPS26, AP4M1, PSMD4, GOLM1, CDC42BPA, YEATS4, USP48, MCFD2, AP3D1, DYNC1LI2, PKP4, MTIF3, HPS1, PPP2R2B, CTR9, CCDC66, HSCB, DNAJC10, DBI, RALB, ARPC5L, DNAJB11, PLCXD3, APOA1, VPS4B, HDGFL3, STX17, PSMC5, DNAJA1, PIH1D1, N4BP2L2, SART3, LRPAP1, HNRNPM, SPECC1, KCNK17, MLLT10, AIFM1, GOPC, HSP90AB1, SMARCC2, UPF2, NAE1, ZC3H14, DHX29, PAK1IP1, CCDC112, SYT1, IMMT, SLC25A4, PDE4D, TRAPPC2L, ANKRD36C, ANAPC11, RIPK1, KAT6B, CMSS1, ANKS1B, DNPH1, AKAP8L, TTF1, AKAP8, ATP2B1, DTD1, ARHGAP6, FBL, UBE2K, REXO4, ZNF609, KPNB1, OBSL1, TXN2, PCDH17, CLDN4, NUCLEOLIN, TPI1, PHPT1, USF3, RPAP2, CCNL1, DSTN, NUCB2, EIF3A, AFG3L2, ORMDL2, MRPL14, MAP7, ACIN1, MTLN, TPM1, TESC, ZC3H15, YWHAB, WASHC3, NVL, FOSB, MTSS1, PTPMT1, RABEP1, EPRS1, GTPBP4, GNPTG, PLPBP, SUPT6H, STYXL1, LUC7L3, CCDC174, IMPDH2, RASSF4, SUPT5H, GPR155, MED8, TXNIP, DAP3, DDRGK1, MEGF8, GLG1, RSRC2, ATP5PO, KIAA1586, PCSK2, NFKBIA, HTATSF1, GALNT14, AHI1, ZNF830, MAP3K20, NARF, DEMA1, UBXN4, CASP6, ANKRD12, IFI6, ATP6V1D, MUS81, NDRG1, NDUFB6, BCLAF1, AOPEP, UTP3, RECQL, HNRNPR, UNC13A, SECISBP2L, ERC1, TTC1, NDUFB9, RB1CC1, EIF3K, ZMAT2, PNISR, MRNIP, BORCS8, RNPC3, NKAPD1, PSPH, ANKRD65, PIGBOS1, NSA2, MRPL32, MDN1, HSPD1, TPPP3, ERRFI1, ZNF197, TIPE1, ID2, PRPF40A, HDAC2, TSHZ2, HECTD1, KRCC1, SMCHD1, C19orf25, RIOK1, SELENOH, TMF1, IFT20, RNMT, IGF2, FAM161A, TOP1, PPFIA1, PSMA5, RPAP3, NAA15, LRSAM1, CCDC59, GPX1, TTC14, TSLIG1, TMEM190, DSP, CNIH4, ITM2C, TPRKB, FTCD, APOA2, SCNM1, MTNAP1, PYURF, SCN9A, ADARB2, JAKMIP2, DST, EXOSC4, COMMD4, NCBP2AS2, NUP88, TMED9, PPM1G, ESF1, RPAIN, CFC1, CEP78, SMC6, DNAJC2, RTF1, NOL8, SNRNP48, DTYMK, ORMDL3, CENPC, PCNX4, NCKAP5, CDC40, FXYD2, CALD1, TDP2, ARFGAP1, PA2G4, ERICH3, DIDO1, FAM204A, CCP110, NIPBL, NKAP, TIA1, CCNL2, TRIP11, PSMB6, INHBA, SF3A3, HMGB3, GOLGA2, TTC3, RBM5, SRSF5, TMTC3, LDHA, USP16, DNAJC7, TRAP1, TSR1, PSMB7, TMEM147, NT5C3A, CDC37, SCFD1, ST18, CHCHD1, SNTG1, SERGEF, MSRA, CAMLG, GRIA3, COA4, ZNF224, XPC, VPS36, PMS1, PRPS2, PPP4R2, XPA, REX1BD, IGF2BP2, ACADVL, KDM4B, ENO1, RNF113A, FKBP3, PSIP1, SBDS, COX19, MAPKAP1, PRDX5, NRXN1, RPL13A, JMJD1C, TRUB2, ERBB3, BRD8, PRDX4, DZIP1, MME, MRPL24, DKC1, TRMT10C, PTPN11, RNF8, FKBP11, DNAJC17, R3HCC1, TSC1, MTF2, RPS11, HDAC9, TMEM14C, H2AJ, ROCK2, MTIF2, SLTM, RNF168, HDAC1, ARHGAP24, DCAF5, SMC3, SMIM30, PRODH2, CALB2, TGS1, NEMF, SETX, PPIB, CHD2, CMAS, ACBD6, PSMA4, EIF4G3, PDAP1, TOX4, HP1BP3, SF3B1, R3HDM1, THOC6, SPAG9, RUVBL1, OGA, PPP1R15A, BLVRA, CEP57, TMED4, GLRX, EVL, NAV2, ABCD4, PAXBP1, SUGT1, NASP, MICOS13, LDLRAP1, ARGLU1, CWC27, NDUFB8, RPL27, EDF1, CENPX, ZNF22, PCNT, SNX6, B4GALNT4, GTF2F2, ID1, TFDP2, SRPK2, NAA16, C6orf89, CRYBA2, GPC3, GPATCH2, GCC2, RTL5, STXBP5L, SMARCA4, PCSK1, H4C3, FTSJ3, INTU, TAOK1, RBM39, MRPS25, RGL3, LMAN1, HOOK2, CEP126, RPS8, TMEM141, NME1, ZC3H8, GRIPAP1, DCTPP1, PMM1, ACBD3, NAA35, SPATS2, LARP1B, STAT3, SCAPER, JUN, PPFIBP1, HYCC1, CALCOCO2, CCDC47, SNRPC, CBLN2, NTM, CIRSR, AIMP2, H1-0, PPP1R7, GSTP1, CHD6, CRCP, CCDC167, PLEKHA5, SLU7, BMS1, SRRM1, ERICH5, PPHLN1, UTRN, PLXNA2, IFI35, CCDC91, BCAP31, MTREX, KIF1B, DDX3Y, UBAC2, KDM1A, SFRP1, MIA3, U2SURP, PCP4, LARP7, TSPAN31, BOD1L1, MORN2, SRRM2, TMEM223, HNRNPU, GADD45G, NPM2, KHDC4, MRI1, C1orf35, AIMP1, SHOC2, GOLIM4, RBL2, APPL1, UFD1, TRNT1, USP8, RO60, SPOP, SSBP1, FAM227A, RNASEH2B, LAP3, LAMTOR5, DNAJC1, DNTTIP2, ITPA, LAMP5, VDAC1, SEC11C, PSMB3, UIMC1, UFL1, UBE2G2, INTS11, USP15, EIF2S2, CAPRIN2, NIN, CHD7, TCAF1, ZCCHC9, FBXW7, ZRANB1, APC, SPCS3, CTTNBP2, CCSER1, SCG2, MACO1, GBF1, ZNF326, PAPPA2, HLA-B, TMEM107, PLPP5, EBAG9, PCM1, METAP2, CD2AP, BRD9, WDR54, SRPK1, NKTR, VPS13A, SPIRE1, MAN1B1, PPIL4, RNF214, ITCH, DMAC2L, COX4I1, ROCK1, C20orf96, RBM6, ZNF891, ORMDL1, BLVRB, RNFT2, AKAP12, GNAO1, RAB3B, H2AC6, SAFB2, RIF1, UGGT2, DDX10, NANS, TCEAL9, ARL3, SSTR2, DDX27, ICE1, RALBP1, VHL, CLGN, PIERCE1, DYNC2H1, USO1, NDUFA10, MDH2, SLC25A37, EIF2B4, IER2, THAP3, SEM1, ETFA, MRPL20, CDC42BPB, NDUFS7, GOLGA4, ARL6IP5, REV3L, RASSF6, FBXO17, C11orf58, SUPT16H, BBX, DDX23, GATAD1, ZNF638, SUCLG1, NEFL, CEP89, CEP164, TMX1, RTN3, CCND1, AP1AR, TASOR2, BDP1, NCBP3, VTI1B, PKIB, DCAF6, KIF3A, TMEM132B, LRRC75A, PBRM1, CCAR1, MACF1, DAD1, PARP9, PPIG, MATCAP1, UBTF, PLCB4, SPAG16, SELENOM, ACAT1, CCDC69, RRP7A, DNAJB1, ZCRB1, KCNMA1, PABPC1, POLB, PPCS, NSUN6, PCCA, NDUFS3, REXO2, PPP1R9A, CCS, DMAP1, TCEAL2, ZC3H6, LIMA1, ARID4A, DFFA, FOS, BAZ1A, DDX42, WASL, DYNC1I2, RPP38, ZCCHC7, PARP1, NBPF12, CLINT1, ARID4B, SAT1, GTF3C1, MID1IP1, CCDC186, ZEB1, LUC7L, RPN2, ZC3H7A, ECPAS, SRPRA, CEBPZ, SPINK1, ANXA5, PRP4K, DENR, TRPT1, FYRD1, CGNL1, CHD1, FRMD4B, MAN1A2, BTG3, PTTG1IP, PDCD11, MLEC, ASL, SLK, PSMD7, ZBED5, KIF13B, PRSS23, TRIM24, SURF6, NUDT9, CCDC28B, ANP32A, IRAK1BP1, TUT4, HDLBP, PLAC8, DNAJC21, MIA2, NIPSNAP2, TBC1D15, NOL7, ZBTB38, ODF2L, KIAA0586, IFT22, DPCD, ANK2, USH1C, MSH3, COA6, CIAO1, ALDH7A1, PPP1R12A, SNRNP35, RBM22, WFDC2, ISCU, IFT81, GINM1, BPTF, ITGAE, SON, CLIP1, RBP1, ERO1A, BICD1, RBM26, CCDC50, TECPR1, POLR2F, CDK5RAP2, MYL12A, FAM184A, ELOC, DHRS7, EBNA1BP2, CYB5R2, EIF2AK4, CWC22, KDM5A, CALM1, NELL1, SNRNP27, SPPL2B, TEX9, RANBP2, PIBF1, CYP20A1, MRPL23, RSPH9, TRA2A, RP9, FMNL2, TOGARAM1, HSPA4, RRAGB, GABARAP, MTERF4, CDC5L, SH3KBP1, CHD3, RPF1, STAU2, LPIN2, RPS6, GSPT2, TIMMDC1, EPB41L1, SORCS1, DUT, PHAX, TSPAN5, EIF3M, PSMD6, HLTF, TTLL7, FAM229B, KLHL18, ING5, ISG20L2, ANKRD39, RPL4, MRPS31, NUCKS1, SRSF10, PSMB4, POLR2H, CHURC1, ROBO2, GRB2, AFF3, MRPS34, FUS, SELENOS, LLPH, SF3B5, MRPL48, ARPC2, HNRNPDL, ERICH1, RBM17, STK33, MYL6, LMO1, RPS4Y1, NRIP1, SPON1, GPATCH4, DACH1, ARHGAP5, CCDC82, BACE1, ZMYM5, SPEN, SERPINB1, RIOK3, HMGN5, RNF20, MITD1, DNAJC15, MYO5A, FAHD1, SMARCA1, FNBP4, WBP4, ZC2HC1A, B3GALT2, DLGAP4, SMAP2, RWDD1, DYNC2I1, MAN2C1, DDX46, CHCHD7, PATJ, ILRUN, NDUFAF6, CALU, RRP1B, SNW1, CCDC107, TMEM176B, BCAS2, LZIC, IFT25, ZNF37A, ATP1B1, TRIM56, HDGFL2, GNL3L, CEP63, EMC3, MFSD1, TP53I3, DNM1L, SEPTIN7, ZNF75A, ZDBF2, RPF2, BPHL, OSGEP, OSBPL8, SENP6, CCDC43, SRGAP3, SNX9, BIN1, ABCA7, SNRPD2, ZNF160, ZFAND2B, DYNC1LI1, IFT74, TFF3, LRIF1, SEC63, VPS41, RIOK2, CXCL14, WDR73, MAP9, CACYBP, CFAP95, MARK3, PSME1, PRMT2, VPS26A, TBK1, TRMT6, FXR1, NSRP1, EIF3I, HACD3, ATG12, PBDC1, PCMTD1, DDX56, SETD2, LAMB1, ZCCHC17, ACP1, CFDP1, SEC13, CCDC181, IFT38, ANKRD17, RSBN1L, BCCIP, MYL12B, UROD, TMEM11, EVI5, NFX1, GDAP1, SFSWAP, RNASEH2C, SNAP29, FAM50A, RFC1, ITPR2, BCAT2, MRPL57, OFD1, RPS16, MTG1, PDHA1, ZNF721, RANBP1, RTF2, EIF5B, MPHOSPH8, FRA10AC1, YTHDC1, SLC2A6, ABCA3, CHMP2B, SAFB, MRPS35, FAM177A1, HLA-E, ADGRG1, ATF7, FNBP1L, LRRFIP2, NRDC, PNKP, RPL13, SAT2, EIF2AK2, TCEAL3, SCAF11, KIF21A, BUD31, AP3B1, NEFM, RETREG1, NOP53, GIGYF2, ARPC5, EWSR1, MMUT, ELP5, MYT1L, MTUS1, DEK, FNBP1, CCDC30, ZBTB11, PARK7, UBE2Q2, MARVELD3, CETN2, FAM120AOS, B9D1, RNF149, ECH1, SHTN1, NUDC, ATXN3, MNAT1, ATP5PD, JMY, XRN2, SRRM4, BEND5, TCOF1, DDX1, PRPF38B, C9orf78, GNL3, SCAND1, IWS1, SRRT, BTN2A1, CEP95, ZNF692, EZR, PAFAH1B1, FFAR2, MED29, UCHL5, IQCE, RPL7L1, DCLK1, TXLNG, GTF2F1, PSMD1, HINT2, LSAMP, MTDH, QRSL1, CCDC34, DNAJC8, STX8, STX2, TMEM192, MAP4, TCEAL4, CWF19L2, CHD9, MFAP1, LEO1, TMEM18, LCORL, PAICS, ALAS1, SEPTIN11, ARFGAP3, BUD23, REV1, CTTNBP2NL, TRPM7, LGMN, XRN1, FBXO16, C15orf40, PRDM2, NOL3, CCDC137, ATF4, ZNF711, ARHGAP18, ANKLE2, CWC15, HOOK1, MRPL16, RPL17, RSBN1, NDUFA8, TAF7, UTP11, ECHDC2, PDZRN3, TPM4, ARB2A, TCEAL8, MRPS9, ARL4D, ORAI2, ERLEC1, TMEM242, PDCD4, NUB1, CPLANE1, FEZ2, PHF3, ZNF33A, THUMPD3, CTDSPL2, GNAZ, UQCC3, WDR70, TRIM44, SMC5, CEP350, SKIC3, ARL14EP, NEIL1, CCT6A, CTCF, PDIA3, SUDS3, TACC1, RBMX2, FBXO9, EMC2, CBX3, EIPR1, THOC2, SCN3A, COX15, MRPL21, PGGT1B, CAST, MTRFR, SEC62, PDGFA, DDX39A, NME2, BRINP3, TAX1BP1, MED4, KIF2A, GEMIN7, IK, GLO1, ANKZF1, EIF3H, PTRH2, SF3B2, ZNF226, ZMYND8, ZNF83, GPKOW, CBX1, NOP56, MRPS5, PPA2, OPTN, SPTBN4, PROC, SWAP70, GPATCH8, MRPL1, NGRN, PPFIBP2, EIF2A, TULP4, PLAAT3, GADD45GIP1, GADD45A, LYRM2, CHMP2A, CIAO2B, IFT88, PRXL2A, STC1, GOLGA1, ESCO1, ITSN2, B3GALNT2, CASP8AP2, SRP54, RRP8, IBTK, SREK1IP1, HSP90AA1, SUGP2, DDX18, EEA1, MSL3, ZFC3H1, SDAD1, DRC8, P3H4, RBM3, TMEM70, CCDC88A, BLTP3B, ZNF764, ARLN, ACSF2, PAXX, SMARCC1, NRXN2, SEPTIN6, MYH10, TERF1, PNO1, PHACTR2, RMDN1, MLF1, PTPN2, GNL2, SMIM15, CFAP298, ANP32E, PALM2AKAP2, TSTD3P, HSPA9, PRPF6, BRCC3, ARID5B, PDCL3, RNF213, SLC35E3, ABCF1, HILPDA, NDUFAB1, CDC73, NOP58, MRTO4, DNALI1, CHCHD2, TTC17, FH, RBBP6, HDX, IFIH1, ING2, SYT6, LMX1A, VCAN, SMARCA5, TOPORS, NOPCHAP1, THUMPD2, SOD1, PITHD1, SPA17, DUSP23, COIL, TOP3A, RSL1D1, TMOD3, NACA, NIPAL3, FSAF1, P4HA2, C12orf57, PAF1, RPS14, CCDC12, ST3GAL5, KRR1, TXN, SERBP1, PCLO, ZNRD2, PLIN2, NIFK, SARS1, MBD4, EML4, UPF3B, MYDGF, PSMA7, KLF10, MSANTD4, TPR, TMEM176A, B3GALT6, TMEM37, TCF25, KLF6, STRBP, SRSF4, DNAJC12, PRKRIP1, ZFR, WDR43, HNRNPD, UTP23, PDIA6, MAP1B, RALA, UBXN1, CWC25, SMIM5, TOMM20, TUBGCP2, RIMS2, TDG, HSP90B1, GOLGA8A, TSR2, TRIM52, PHF21A, SNRPA1, HERPUD2, CXCL12, TXNDC17, SYAP1, UPF3A, GMNN, TASOR, ETFB, EIF3D, MYO6, DNMT1, LSM8, VAMP8, SLC4A1AP, C22orf39, C21orf58, SLC25A36, HNRNPA2B1, SRSF11, IFNAR1, ZNF544, CANX, EPCAM, KLHDC4, COXFA4, SAP30BP, SLC66A1, RAD21, RDX, EIF3J, KNOP1, POLR3D, SMC1A, RAB5A, ARPP21, ZRANB2, LUC7L2, TENM2, PWP1, WASHC2A, AKAP9, TAF3, SRRM3, UBE3A, NFATC2IP, PSMA3, COG4, PSME2, RBM25, DZIP3, SPAG1, TCERG1, NSMCE4A, MAB21L4, ANP32B, GGCT, GOLGA5, SERPINB6, ARVCF, CNBP, EXOSC8, MAPDA, NAPG, WDR75, ITSN1, GSTM3, UBN1, SMNDC1, ATF6, PDS5B, LRRFIP1, ADAMTS9, NSD3, SSRP1, NEK1, ACBD5, CIB1, ZNF292, CYB561, CLTA, NME6, TERF2IP, TSPAN1, PHF20L1, RPGR, NOSIP, NOLC1, KIN, EPC1, ARL13B, PAPSS2, RNF181, ILF3, CHGB, LACTB, ABHD11, SAMSN1, COX5B, PEBP1, JAK1, ASH1L, MYEF2, MSH6, RPA3, NCOR1, GOLGB1, PCF11, CCDC90B, BORCS7, KIF5B, DDIT3, TCEAL5, C12orf43, IVD, NDUFAF4, SSB, PPP1R21, USP47, PDCD5, SANBR, NARS1, NPY1R, IFT57, STX4, RSF1, PHF14, HSPA5, ZC3H18, AK9, ERLN, KMT2E, EID1, RACK1, SPATS2L, TPM3, COMTD1, QPRT, SLC39A7, TCEAL1, MIB2, CFLAR, PRDX1, ZKSCAN1, USP1, CCDC25, MRFAP1L1, HSDL2, PDE5A, YME1L1, FUBP1, DDX21, CERT1, ZNF195, MRPL13, RUFY2, USP14, ALG2, RSRC1, EMC4, SMIM32, BAZ2B, COX6C, ZNF785, DIS3, TARS1, PHF20, ACOT13, NALF1, DHX38, VPS13C, PPID, ZNF33B, RIDA, DHX36, MALSU1, LONP1, KRT19, SREK1, INTS10, GAP43, ZNF106, PQBP1, EIF5, NDUFV1, ZC3H13, TAF1D, B2M, HMGCL, BAZ1B, RUFY1
